Paper: PMC8059806 (part 2 of 52)
Gene lists read by software from the paper's tables and supplementary files (Rummagene). Names were converted to human gene symbols, whatever the organism studied; row order is not kept.

Column: pone.0249406.s001.xlsx-23a-Unnamed_1; pone.0249406.s001.xlsx-2419-5p-Unnamed_2
Genes (1952): AASS, ABCA9, ABCD3, ABHD10, ABHD17A, ACAD10, ACAP2, ACAT2, ACBD7, ACOX2, ACSL1, ACSL6, ACSM3, ACSS3, ACTG1, ACTRT3, ACVR2A, ADAM19, ADAM23, ADAT1, ADCY3, ADD3, ADGRD1, ADGRF5, ADGRL2, ADH6, ADHFE1, ADIPOQ, ADORA2B, AEBP1, AEBP2, AFG2B, AFP, AGFG1, AGPAT4, AGPAT5, AGRN, AHCTF1, AHCYL2, AIG1, AK2, AKAP8, AKIRIN1, ALAS1, ALDH1L1, ALDH3A2, ALG11, ALG6, ALKBH2, AMACR, AMFR, AMIGO1, ANAPC1, ANAPC16, ANGPTL7, ANKH, ANKIB1, ANKRD1, ANKRD17, ANKRD26, ANKRD40, ANKRD46, ANKRD49, ANKS4B, ANO4, ANOS1, ANPEP, ANTXR2, ANXA2, ANXA4, ANXA5, ANXA8, AOC3, AOX1, AP1S1, AP3M1, AP3S2, APBA2, APC, APLF, APOLD1, AQP1, AQP4, ARAP2, ARFIP1, ARHGAP18, ARHGEF3, ARHGEF5, ARHGEF6, ARL6, ARL6IP5, ARLN, ARMC1, ARMCX3, ARPP19, ARPP21, ARRDC4, ARSB, ART1, ART5, ASAH1, ASB15, ASB8, ASF1A, ASH1L, ASPA, ASPH, ATAD1, ATCAY, ATF6, ATG12, ATG13, ATG3, ATG4C, ATL1, ATOSB, ATP12A, ATP1B4, ATP5MK, ATP5PB, ATP6AP2, ATP6V0E2, ATP6V1A, ATP6V1B1, ATP6V1B2, ATP6V1C1, ATP6V1D, ATP6V1E1, ATP8B2, ATXN7L3, AURKA, AZIN1, B3GALT2, B3GNT2, B4GALT1, B4GALT3, B4GALT6, B4GALT7, BACC1, BAG1, BAG2, BAG3, BAG4, BAG5, BARD1, BAZ2A, BBX, BCL2L11, BCOR, BEST1, BET1, BHMT, BIRC5, BLCAP, BLOC1S5, BLOC1S6, BLTP3B, BOD1L1, BOLL, BORA, BRAF, BRWD1, BTBD19, BTC, BUB1, BUB3, BZW2, C1GALT1C1, C1QTNF6, C1R, C1orf216, C3AR1, C5orf63, C7, C9orf40, CA2, CA3, CA8, CAB39, CABS1, CABYR, CACNB2, CALB1, CALCRL, CALHM2, CALHM4, CAMK2B, CAMK2D, CAMK2N1, CAPN5, CAPRIN1, CASC3, CASP3, CASP8, CASP9, CAV1, CAVIN1, CBFA2T2, CBFB, CBLN1, CBLN4, CBR4, CCDC102A, CCDC112, CCDC117, CCDC120, CCDC126, CCDC127, CCDC137, CCDC17, CCDC25, CCDC3, CCDC43, CCDC59, CCDC69, CCDC82, CCDC88B, CCDC91, CCDC93, CCK, CCKAR, CCKBR, CCL19, CCL2, CCM2, CCN2, CCNB1IP1, CCNG1, CCNL2, CCNT2, CCZ1, CD1A, CD1D, CD274, CD300LG, CD302, CD47, CD55, CD69, CD83, CD93, CD96, CDC25B, CDC27, CDC40, CDC42BPG, CDC42EP3, CDC42SE1, CDC42SE2, CDC50A, CDC6, CDC73, CDCA7, CDH10, CDH15, CDK11B, CDK20, CDK9, CDKL1, CDKN1A, CDKN2AIP, CDKN2B, CDNF, CDS2, CDV3, CEMIP2, CENPA, CENPN, CENPO, CENPQ, CEP120, CEP19, CEP20, CEP350, CEP85L, CEP97, CFAP97, CFL2, CGGBP1, CGN, CHAF1A, CHAF1B, CHEK2, CHI3L1, CHMP3, CHORDC1, CHRNG, CHST10, CHST14, CHST2, CHST4, CHSY1, CHTF8, CHUK, CHURC1, CIAO1, CIPC, CIRBP, CISD2, CLCN1, CLCN4, CLDN12, CLEC1A, CLEC7A, CLHC1, CLINT1, CLK2, CLK3, CLTRN, CLUL1, CMC1, CMTM4, CNDP1, CNDP2, CNEP1R1, CNGA1, CNGA3, CNIH3, CNN1, CNNM2, CNOT10, CNOT2, CNOT6, CNOT7, CNRIP1, CNTLN, CNTN4, COA8, COBL, COG6, COL15A1, COL4A5, COL6A3, COL6A6, COL8A1, COLQ, COMMD8, COPS3, COPS8, COQ5, COQ8A, CORO1C, CORO6, COX16, COX7A2L, CPAP, CPE, CPEB3, CPEB4, CPLANE1, CPLX3, CPM, CPNE3, CPPED1, CPSF4, CRACR2B, CRADD, CREBBP, CREBL2, CREBZF, CRISPLD1, CRP, CRTAM, CRYL1, CS, CSE1L, CSNK1G3, CSNK2A2, CSPP1, CSRNP3, CSTF1, CTBP2, CTCF, CTDSP2, CTNNBL1, CTSB, CTSC, CTSK, CTSZ, CTTN, CTTNBP2NL, CTU2, CUL3, CUTC, CUX2, CWC25, CXADR, CXCL12, CXCL14, CXCL2, CXCL3, CXCL6, CXCL8, CXCR4, CXCR6, CYB561, CYBB, CYP19A1, CYP2C19, CYP2U1, CYP51A1, CYTIP, DAB2, DAZAP2, DBF4, DBNL, DBT, DCAF12, DCLK1, DCLRE1A, DCP1A, DCSTAMP, DDAH1, DDHD2, DDN, DDX39B, DDX3Y, DDX52, DDX55, DDX59, DEK, DELE1, DENND2D, DENND5A, DERA, DEXI, DGKB, DHCR24, DHX15, DHX29, DHX40, DHX57, DIABLO, DIAPH2, DIP2B, DIPK1C, DKK2, DLD, DLG3, DLX4, DMAC2L, DMBT1, DMRTC2, DMWD, DNAH12, DNAH5, DNAI3, DNAJB2, DNAJB9, DNAJC11, DNAJC12, DNAJC15, DNAJC16, DNAJC18, DNAJC24, DNAJC30, DNAJC6, DNM1L, DNMBP, DOC2A, DOCK10, DOCK7, DOK4, DPH3, DPH5, DPYSL2, DRAM2, DSC1, DSE, DSG1, DSG2, DTD1, DTNA, DTNBP1, DTWD1, DUOXA1, DUS4L, DUSP12, DUSP18, DUSP3, DYNC1LI1, DZIP1, E2F6, E4F1, EAF2, EAPP, ECSCR, EDNRB, EEF1A1, EEF1AKMT3, EEF1E1, EGLN2, EGR1, EHBP1, EHHADH, EIF1, EIF2A, EIF2B1, EIF4EBP3, EIF5, ELAPOR2, ELAVL4, ELF4, ELK3, ELL2, ELMO1, ELMOD2, ELOC, ELOF1, ELOVL3, ELOVL5, ELP3, ELP4, EMC10, EMCN, EML4, ENC1, ENDOD1, ENPP4, ENTPD5, EOGT, EPAS1, EPM2A, EPN1, EPS15, ERAP1, ERG, ERI1, ERLEC1, ERLIN1, ERLIN2, ERMN, ERP27, ESD, ESPL1, ESRP1, ETNK1, ETV5, EXOC3L4, EXOC5, EXOC6, EXOSC3, EXTL2, F9, FAABTP, FAM107B, FAM117A, FAM117B, FAM124B, FAM131A, FAM13C, FAM168B, FAM177A1, FAM184A, FAM50A, FANCE, FAR1, FAR2, FARP1, FAS, FASLG, FBH1, FBXL17, FBXL20, FBXL22, FBXO10, FBXO3, FBXO30, FBXO36, FBXO44, FBXO9, FCHO2, FCRL1, FEM1C, FETUB, FGD4, FGF2, FGFBP1, FGFR2, FGFR3, FIBIN, FITM2, FKBP14, FKBP4, FKBP5, FKBP7, FLNB, FLRT3, FLVCR1, FMNL3, FMO5, FMOD, FMR1, FN3KRP, FNBP1L, FOSB, FOXA3, FOXO4, FOXP1, FOXRED1, FPGT, FRMD4A, FRMD6, FRMD8, FTCD, FUBP3, FUCA1, FYB1, FYN, G3BP2, GAB1, GABRA1, GABRB3, GABRE, GALM, GALNT12, GALNT17, GALNT6, GALNTL5, GAP43, GASK1B, GATB, GATM, GBP4, GCH1, GCNT1, GDA, GDAP1, GDAP1L1, GEM, GGA1, GGCT, GGCX, GGPS1, GHITM, GINS1, GIPC2, GJA1, GJB2, GK, GLO1, GLRX3, GLT8D2, GLYR1, GMPPB, GNAI3, GNAT1, GNB5, GNG10, GNG3, GNPDA1, GNPDA2, GNS, GOLGB1, GOLM2, GOLPH3L, GORAB, GPAM, GPATCH2, GPBP1, GPD1L, GPD2, GPHN, GPKOW, GPR176, GPR37, GPR52, GPR6, GPR61, GPT2, GPX8, GRB14, GRHL1, GRIA2, GRK5, GRPEL1, GRPEL2, GRSF1, GSAP, GSDMC, GSDMD, GTF2E2, GTF2H5, GTF3C2, GTPBP4, GUCY1B1, GUCY2D, GXYLT2, GZF1, GZMA, H1-3, H3-3A, H3-5, HACD4, HACE1, HAPLN1, HAS2, HASPIN, HAUS2, HAUS5, HDAC7, HEATR1, HEATR3, HEG1, HERPUD2, HES1, HEXIM1, HIBCH, HLA-DMB, HLCS, HMG20A, HMGB2, HMGN1, HMGN2, HMGN3, HMGN4, HMGXB4, HMOX1, HNF4G, HNRNPDL, HNRNPF, HNRNPH3, HNRNPL, HNRNPLL, HNRNPR, HNRNPU, HOOK2, HOXA3, HOXA4, HOXA5, HOXB4, HOXC4, HOXD10, HPS1, HPS4, HSD11B1L, HSD17B11, HSD17B3, HSD17B7, HSDL1, HSF2BP, HSP90B1, HSPA13, HSPD1, HSPH1, HTR2A, HTR4, HTR5A, HYLS1, ICE2, IDH1, IER3IP1, IFIH1, IFNGR1, IGF2BP3, IGFBPL1, IGSF8, IHH, IL11RA, IL12RB1, IL1RAP, IL20RB, IL21R, IL22RA1, IL3, IL33, IL6, IL6R, IMP3, IMPA1, IMPACT, ING2, INSIG1, INTS4, INTS6, INTS9, IPO11, IPO5, IQCB1, IQGAP1, IRAK2, IRAK3, IRF1, ISCA1, ISCA2, ISM1, ISOC2, ITCH, ITGA1, ITGA4, ITGA8, ITGAL, ITGB3BP, ITGB8, ITK, ITM2C, ITPKC, ITPRIP, ITSN1, IVD, IZUMO4, JAK1, JARID2, JCAD, JDP2, JMJD1C, KATNAL1, KCNA2, KCNA4, KCNE4, KCNJ13, KCNJ15, KCNJ16, KCNJ2, KCNK1, KCNK17, KCNK7, KCNMB1, KCNMB4, KCTD10, KCTD15, KCTD20, KCTD7, KCTD9, KDM6A, KDR, KHNYN, KIF3B, KIFBP, KIR3DS1, KLF10, KLF11, KLF5, KLHDC2, KLHL18, KLHL20, KLHL21, KLHL29, KLHL31, KLHL8, KLK7, KMT2A, KMT5A, KNG1, KPNA1, KRT222, KRT82, KRTAP12-2, LAMP2, LAMP3, LAMP5, LARS2, LASP1, LATS1, LCK, LDB3, LEO1, LEP, LEPROT, LGALS12, LGALS3BP, LGI4, LGMN, LHFPL2, LHFPL4, LHX9, LIG4, LIN7C, LIPA, LITAF, LIX1, LMAN2, LMBR1, LNP1, LNX2, LONRF3, LPAR1, LPAR2, LPAR3, LPGAT1, LRATD2, LRP12, LRP5, LRRC2, LRRC47, LSM1, LTB, LTBP2, LTBP3, LTBR, LTN1, LUC7L3, LUM, LYG2, LYN, LYPLA1, LYSET, LYSMD2, LYVE1, LZTS3, MAB21L1, MACF1, MAD2L1BP, MADD, MAGEB16, MAGOHB, MAGT1, MAMSTR, MAN2A2, MANBA, MAP2K1, MAP2K4, MAP3K1, MAP3K5, MAP3K8, MAP6D1, MAPK10, MAPK14, MAPK1IP1L, MAPK8, MAPRE3, MARCHF3, MARCHF7, MARCHF8, MARK1, MAT1A, MAT2A, MAT2B, MATR3, MBIP, MBLAC2, MBNL2, MC2R, MC4R, MCFD2, MCL1, MCM3AP, MCOLN2, MDFIC, MDM4, MED10, MED12, MED13L, MEF2A, MEGF10, MEIS1, MEIS2, MEOX1, MEPCE, METAP1, METTL15, METTL21A, METTL9, MFAP4, MFSD8, MGARP, MGAT1, MIA3, MID1, MIEF1, MIER1, MINDY3, MMACHC, MMADHC, MMP1, MMP16, MNAT1, MOCS2, MOCS3, MOSPD1, MOSPD2, MPHOSPH6, MPP7, MPPED2, MPZL1, MPZL3, MREG, MRFAP1, MRPL16, MRPL50, MRPL51, MRPS21, MRS2, MSANTD4, MSH3, MSL1, MSL3, MSMO1, MSR1, MSRB2, MSS51, MSTN, MT1A, MT1E, MTARC2, MTDH, MTF1, MTFR1, MTFR2, MTHFD2, MTHFS, MTMR3, MTMR4, MTMR9, MTSS1, MTTP, MUC15, MUC20, MXRA8, MYH1, MYH2, MYL12B, MYO7A, MYO9B, MYOT, MYOZ3, N4BP2L1, NAA15, NAA50, NAB1, NABP1, NACC1, NANOG, NANP, NAP1L5, NAPB, NAPEPLD, NARF, NAT1, NCBP1, NCDN, NCEH1, NCK2, NCOA7, NDFIP2, NDP, NDRG3, NDRG4, NDST1, NDST3, NDUFA8, NDUFAF2, NDUFB5, NDUFB9, NDUFS1, NECAP1, NEFL, NEIL1, NEK6, NEMP2, NET1, NEU1, NEUROD1, NFE2, NFE2L1, NFE2L2, NFE2L3, NFKBIZ, NGLY1, NHERF4, NHLRC2, NHP2, NIPSNAP2, NISCH, NKIRAS1, NKPD1, NKRF, NKX2-1, NKX2-2, NLGN2, NLK, NLRC5, NLRP3, NMT2, NMUR2, NOB1, NOL11, NOL12, NOL3, NOL4, NONO, NOP10, NOP2, NOSIP, NOSTRIN, NPEPPS, NPHP1, NPHP4, NPY1R, NR1I2, NR2E1, NR4A1, NRN1, NRSN1, NSD3, NSDHL, NSG2, NT5C2, NTF3, NTN4, NTPCR, NTS, NUAK2, NUCKS1, NUDCD3, NUDT11, NUDT21, NUDT3, NUDT4, NUDT7, NUP43, NUP58, NUP88, NUSAP1, NWD1, NXF3, NXN, NXPH2, NXT2, OAS2, OAZ3, OBI1, OCRL, ODC1, OGN, OGT, OLA1, OLFM1, OPALIN, OPCML, OR12D2, ORC5, ORC6, ORMDL1, OS9, OSBPL11, OSTC, OTC, OTUD4, OXNAD1, P2RY10, P2RY13, P2RY14, P3H2, P4HA2, P4HA3, PACSIN2, PAFAH2, PAIP2, PAK1, PAK6, PALM2AKAP2, PANK3, PAOX, PAPOLA, PARD6G, PARN, PARP11, PAXBP1, PBLD, PCBD1, PCDH10, PCDHA13, PCGF1, PCMTD1, PCMTD2, PCNP, PCNX3, PDCD4, PDCL3, PDE1A, PDE1B, PDE2A, PDE4B, PDGFA, PDIA6, PDK4, PDRG1, PDXDC1, PDZK1, PEAR1, PEX11A, PEX12, PEX19, PEX2, PEX5, PEX7, PFDN6, PGK1, PGM2L1, PGPEP1, PGRMC2, PGS1, PHAX, PHF23, PHLDB3, PI4K2B, PIAS3, PIGF, PIGM, PIGR, PIGS, PIGY, PIH1D2, PIP4K2A, PIPOX, PJA2, PKD2L2, PKIA, PKIB, PKNOX1, PKP3, PKP4, PLA2R1, PLAU, PLAUR, PLCB3, PLCL2, PLEKHA5, PLEKHA8, PLEKHB1, PLEKHB2, PLEKHF2, PLET1, PLIN1, PLIN5, PLK3, PLPBP, PLRG1, PLSCR4, PMF1, PNMA1, PNMA2, PNMA8A, PNPLA1, PNRC1, PNRC2, POC1B, POGLUT1, POGZ, POLK, POLR1A, POLR1C, POLR1D, POLR3A, POLR3B, POLR3GL, POMP, PON2, PON3, POSTN, POU2F1, POU6F2, PPA1, PPARA, PPARGC1A, PPHLN1, PPIH, PPIL4, PPIP5K2, PPM1K, PPP1CB, PPP1R11, PPP1R14C, PPP1R16B, PPP1R3C, PPP2R3A, PPP2R5A, PRAME, PRCP, PRDM1, PRDX3, PRDX6, PREB, PRELID2, PRELID3B, PRICKLE1, PRIM2, PRKAB1, PRKACB, PRLR, PRMT2, PRMT3, PRND, PRNP, PRP4K, PRPF3, PRPF38A, PRPF4, PRPS1, PRPSAP2, PRR13, PRRG2, PRSS12, PRSS35, PRUNE1, PRUNE2, PRXL2B, PRXL2C, PSMA1, PSMD9, PTAFR, PTCD2, PTCH2, PTGDR, PTGER2, PTGER4, PTGR1, PTGS1, PTGS2, PTK2, PTN, PTP4A2, PTPN11, PTPN18, PTPN7, PTPN9, PTPRK, PTPRN, PTPRZ1, PTX3, PUDP, PUM1, PXMP4, PYGO2, QDPR, RAB10, RAB18, RAB19, RAB29, RAB2A, RAB2B, RAB33B, RAB35, RAB3B, RAB3C, RAB40C, RAB8B, RAB9B, RABGAP1, RABGEF1, RAD17, RAD21, RAD23B, RAD51, RAD51AP1, RAD51C, RALB, RALGAPB, RAMAC, RAP1B, RAP2A, RAP2B, RAP2C, RAPGEF2, RASEF, RASGEF1B, RASL11B, RB1, RBM11, RBM14, RBM17, RBM28, RBM45, RBM5, RBPMS2, RCBTB1, RCBTB2, RCN2, RDX, REEP5, RELCH, RER1, RERG, RFK, RFWD3, RFX7, RGS1, RGS13, RGS16, RGS20, RGS8, RHOQ, RHOU, RICTOR, RIDA, RILPL2, RIMS2, RIPK4, RNASEH2B, RND3, RNF10, RNF111, RNF114, RNF145, RNF149, RNF168, RNF183, RNF185, RNF214, ROBO1, RORB, RP2, RPAP3, RPE, RPE65, RPL15, RPRD1A, RPRD1B, RPRM, RPS6KA5, RPUSD1, RRAS2, RRM2, RRP12, RSAD2, RSBN1, RTF1, RUBCNL, RUNDC3B, RXRG, S1PR3, SAA1, SALL2, SAMSN1, SAP18, SAR1B, SATB1, SC5D, SCARA5, SCARB2, SCD5, SCG5, SCN2A, SCO1, SCP2, SDC1, SEC23A, SEC24A, SEH1L, SELE, SELENON, SEMA4F, SEMA4G, SEMA6D, SENP7, SEPTIN3, SERAC1, SERBP1, SERPINA10, SERPINB10, SERPINB9, SERPINI1, SERTAD1, SERTAD4, SETD6, SETMAR, SEZ6, SF1, SF3B1, SFRP1, SFT2D1, SFXN2, SGCB, SGCG, SGK1, SGO1, SGPL1, SH2B3, SH2D2A, SH3BGR, SH3BGRL, SH3BP4, SHD, SHMT1, SHPK, SHTN1, SIGMAR1, SIK2, SIRPA, SIRPB1, SIRT1, SIRT3, SIX1, SKA2, SKAP2, SKIC3, SLAIN1, SLAMF6, SLC11A2, SLC12A1, SLC12A5, SLC13A1, SLC13A2, SLC16A13, SLC16A5, SLC16A6, SLC1A1, SLC1A3, SLC1A4, SLC22A23, SLC25A13, SLC25A14, SLC25A24, SLC25A30, SLC25A31, SLC25A38, SLC25A4, SLC25A40, SLC25A41, SLC25A51, SLC28A1, SLC28A3, SLC2A3, SLC30A4, SLC30A5, SLC31A1, SLC35A1, SLC35A5, SLC35E3, SLC35F5, SLC38A2, SLC39A12, SLC39A13, SLC39A6, SLC39A9, SLC44A2, SLC45A1, SLC49A3, SLC49A4, SLC4A7, SLC52A3, SLC6A14, SLC6A19, SLC71A1, SLC75A1, SLC7A6OS, SLC9A6, SLC9D1, SLCO1A2, SLCO6A1, SLMAP, SMAD5, SMG5, SMG8, SMIM1, SMIM11, SMPX, SNAI2, SNAP25, SNAPC1, SNCA, SND1, SNRPB2, SNRPC, SNX10, SNX18, SNX24, SNX25, SNX5, SNX7, SORL1, SP140L, SPAG6, SPAG7, SPARCL1, SPART, SPATA18, SPATA2, SPATA6, SPATA7, SPDL1, SPIN1, SPMIP7, SPOCK1, SPRED1, SPRY2, SPSB4, SPTLC1, SRP14, SRP19, SRP68, SRPK1, SRPRB, SRSF2, SRXN1, SS18, SSR1, SSR2, SSX2IP, ST7, STAC, STAM, STAP1, STARD3NL, STARD7, STAT2, STAT5B, STC1, STING1, STK26, STK38, STK38L, STON1, STRAP, STRBP, STRN3, STX12, STX17, STX7, STYX, SUB1, SUCLG2, SULF2, SULT1C4, SULT1E1, SULT2A1, SULT4A1, SUMF1, SUMO1, SUMO3, SUPT4H1, SUPT7L, SUSD1, SUV39H2, SVOP, SYNE1, SYNJ2BP, SYNPR, SYNRG, SYP, SYPL1, SYS1, SYT4, TACR2, TACR3, TADA1, TAF13, TAF6, TAF7, TAF8, TAPBPL, TARS2, TBC1D1, TBC1D19, TBC1D2, TBC1D20, TBCA, TBCC, TBXA2R, TCAF1, TCF3, TCHHL1, TCHP, TCP11L2, TCTA, TCTN1, TEK, TENT4A, TENT5D, TERF1, TEX9, TFB1M, TFPI2, TGFB2, TGFBR2, TGIF1, TGM2, THAP6, THBS1, THEMIS, THG1L, THRSP, THSD7A, THTPA, THUMPD2, TIA1, TICAM2, TIFA, TIGAR, TIMM8B, TINAG, TIPE1, TJP2, TKTL1, TKTL2, TLNRD1, TLR2, TM7SF3, TM9SF3, TMED1, TMED9, TMEM106A, TMEM106B, TMEM106C, TMEM109, TMEM11, TMEM117, TMEM120B, TMEM131L, TMEM134, TMEM144, TMEM161A, TMEM161B, TMEM167A, TMEM167B, TMEM169, TMEM170A, TMEM182, TMEM213, TMEM215, TMEM218, TMEM220, TMEM35A, TMEM35B, TMEM37, TMEM38B, TMEM39B, TMEM41B, TMEM45B, TMEM68, TMEM70, TMEM87A, TMEM92, TMEM97, TMOD1, TMOD2, TMPO, TMPRSS2, TMPRSS7, TMX1, TNC, TNF, TNFSF12, TNFSF13B, TNFSF18, TNKS2, TNNC1, TNPO1, TNPO3, TNRC6A, TNRC6B, TNS1, TNS2, TOB2, TOM1, TOP2B, TOR1A, TOR1AIP2, TOR2A, TOR3A, TOX, TP53, TP63, TPD52, TPK1, TPM3, TRAIP, TRAPPC2L, TRAPPC3, TRAPPC6B, TRARG1, TRAT1, TRIAP1, TRIB1, TRIB2, TRIM2, TRIM44, TRIM52, TRIM55, TRIM63, TRIT1, TRMT11, TRMT13, TRPA1, TRPS1, TSKU, TSLIG3A, TSLIG3C, TSNAX, TSPAN12, TSPAN13, TSPAN14, TSPAN15, TSPYL1, TTC3, TTC4, TTLL11, TTPAL, TUBD1, TUBGCP4, TULP3, TUSC3, TWSG1, TXN2, TXNDC15, TXNIP, TXNRD1, TYK2, UBA6, UBD, UBE2D1, UBE2D2, UBE2G1, UBE2M, UBE2N, UBE2O, UBE2T, UBE2V2, UBE2Z, UBE3A, UBL3, UBLCP1, UBOX5, UBR3, UBXN2A, UCHL3, UGT1A1, UGT8, UNC13B, UPK3B, UQCC2, UQCC4, UQCRH, USO1, USP18, USP22, USP33, USP46, USP5, VAMP3, VAT1, VAV2, VAV3, VCL, VCPKMT, VEGFD, VEZF1, VEZT, VMA21, VMAC, VMP1, VPS25, VPS26A, VPS26C, VPS35, VPS36, VPS41, VPS4A, VPS4B, VRK1, VRK3, VSNL1, VSTM1, VTA1, VTI1A, VTI1B, VWA3B, VWA8, WASF1, WASF3, WASL, WBP1, WBP2NL, WBP4, WDR20, WDR25, WDR43, WDR45, WDR6, WDR75, WEE1, WHR1, WIPF1, WNT2, WSB1, WSB2, WTAP, XPO7, YARS2, YEATS4, YES1, YIPF5, YIPF6, YIPF7, YPEL5, YTHDF1, YTHDF3, YWHAQ, ZAP70, ZBTB43, ZBTB44, ZBTB9, ZC3H12A, ZC4H2, ZCCHC10, ZDHHC2, ZDHHC20, ZDHHC22, ZDHHC3, ZFAND1, ZFAND4, ZFP2, ZFP36L1, ZFYVE27, ZHX1, ZIC2, ZMYM4, ZMYM5, ZMYND11, ZMYND8, ZNF135, ZNF148, ZNF181, ZNF189, ZNF19, ZNF2, ZNF200, ZNF215, ZNF226, ZNF266, ZNF268, ZNF286A, ZNF317, ZNF341, ZNF345, ZNF346, ZNF420, ZNF423, ZNF502, ZNF514, ZNF521, ZNF527, ZNF566, ZNF570, ZNF583, ZNF608, ZNF644, ZNF667, ZNF674, ZNF677, ZNF7, ZNF706, ZNF740, ZNF75D, ZNF829, ZNF891, ZNRF2, ZSCAN21, ZSCAN31, ZWINT, ZZZ3

Column: pone.0249406.s001.xlsx-23a-Unnamed_2
Genes (598): ABCC5, ABCD1, ABHD11, ABHD17A, ABR, ACBD4, ACP2, ACTRT2, ACVR1, ADAM19, ADAMTSL2, ADCY7, ADGRD1, ADIPOR2, AFMID, AHCYL1, AKAP8, ALKBH2, ALPK2, ANAPC1, ANKH, ANKLE2, ANKRD1, ANO4, ANP32A, AP1M1, AP1S3, APOL3, ARFGAP2, ARHGEF4, ARMC1, ARPP19, ASAP1, ATCAY, ATF3, ATG4B, ATP13A2, ATP5F1B, ATXN2L, ATXN7L1, B3GALNT2, B3GNT3, B4GALT1, B4GALT2, B4GALT4, BAZ1B, BOD1, BORCS8, BRF1, BRMS1L, C10orf90, C3AR1, C8B, CA12, CAPN5, CASR, CCDC106, CCDC171, CCDC69, CCDC85C, CCN2, CCNI, CD302, CD38, CD83, CD93, CDC40, CDC42EP3, CDC42EP4, CEP63, CERS2, CFAP61, CHORDC1, CHST11, CIAPIN1, CLDN10, CLIP1, CMBL, CNKSR3, CNOT2, COA8, COBL, COG4, COL11A1, COL4A1, COL7A1, COL8A1, COPS8, COXFA4L2, CPAMD8, CPE, CPEB3, CPLANE1, CSMD3, CSTF1, CTBP2, CTDSP2, CTSZ, CUX2, CYB561, CYB561A3, CYREN, DAGLB, DAP, DBP, DCPS, DCXR, DDB1, DHX34, DIP2A, DIRAS2, DKK3, DLG3, DNAJA3, DNAJB6, DNMT3A, DNPEP, DNTT, DOK1, DPM2, DPYSL5, DSTYK, DTNA, DUS1L, DUSP19, DUSP26, DYNC2I2, EEF1E1, EFCAB6, EFTUD2, EID2, EIF2A, EIF2AK1, ELF3, ELOA, ELOVL4, ENO2, EOGT, ERGIC1, ERICH4, ERLIN2, ERP29, ESYT1, EVA1B, FAHD1, FAM117B, FAM124B, FAM135B, FAM151B, FAM167A, FAM168B, FBH1, FBLN5, FBP2, FBXL16, FBXL17, FBXL3, FBXO25, FBXO47, FCGR3A, FCHO2, FERMT1, FEZF2, FGF13, FHIP2A, FILIP1, FKBP4, FNBP1L, FOSB, FRMD8, FRRS1, FSTL1, FSTL5, FXN, FXYD2, GADL1, GATD3, GCN1, GEM, GINS3, GINS4, GLYAT, GMDS, GNG10, GNPDA1, GNPDA2, GNPTAB, GOLM2, GORAB, GOSR2, GPC1, GPRC5A, GPX3, GPX5, GPX8, GRIA2, GTF2F2, GUCY1A1, H2AC25, HACD4, HAPLN3, HDDC2, HEG1, HEYL, HLA-DMB, HLCS, HLX, HMGCS1, HNRNPH2, HOXB3, HP1BP3, HPN, HSD17B12, HSPE1, IDH2, IFT20, IFT88, IGDCC3, IL10RB, IL27RA, IL4R, ILDR2, INPP5K, INTS9, IQGAP1, IRX2, ISCA1, ISM1, IST1, ITGAD, ITGB1, JARID2, KCNC4, KCNMB4, KCTD10, KCTD5, KEAP1, KHNYN, KIAA1549, KIF3B, KLF11, KLF15, KLHL21, KLK6, LAMP1, LAMP5, LARS2, LASP1, LAT, LDLR, LDLRAP1, LEMD2, LHFPL2, LHX3, LMAN2L, LMOD1, LPL, LRPAP1, LRRC47, LSM14A, LSM2, LTO1, MAK, MANBA, MAP2K3, MAP2K4, MARK1, MASP2, MAT2B, MAVS, MBD3L1, MBOAT1, MC1R, MC2R, MCAT, MCFD2, MERTK, MESD, MGRN1, MIA3, MIER2, MINK1, MLEC, MME, MOCS3, MOGAT2, MON1B, MORF4L2, MORN4, MOSPD2, MRGPRF, MRPL1, MRPL15, MRPL18, MRPL36, MRPS2, MRPS21, MRPS27, MRPS7, MSL3, MTTP, MTUS1, MYL2, NAA35, NAA50, NAPB, NAT9, NCAM1, NCBP1, NDUFA7, NDUFC1, NECAP1, NECAP2, NEO1, NEUROD6, NHLRC3, NID2, NKD1, NLGN3, NLK, NMT1, NPC1, NPPC, NPTX1, NPY1R, NR2F2, NRSN1, NSUN6, NUDT12, NUDT17, OCIAD2, OLA1, P3H1, PADI4, PALM2AKAP2, PAPOLA, PARP11, PATL1, PATZ1, PCNX2, PDF, PDGFRA, PDLIM2, PEA15, PEPD, PFKP, PGAP3, PGF, PHF20, PI4K2B, PI4KA, PIMREG, PINK1, PIP4K2A, PLA2G12A, PLK1, POGK, POLE3, POLR3A, POLR3GL, PPARGC1A, PPIP5K2, PPM1A, PPP1R37, PPP1R3C, PPP1R42, PPP2R5C, PPP3CC, PRELID2, PRELP, PRKACB, PRLR, PRNP, PRPSAP1, PRR15L, PSAP, PSMA2, PSMD4, PSRC1, PTBP1, PTDSS1, PTGES, PTH1R, PTMA, PTP4A2, PTPN9, PTPRG, RAB2B, RAB3GAP2, RAD51AP1, RAD51D, RALB, RAP1GAP, RASD2, RASEF, RASGEF1C, RAX2, RBL2, RBM17, RCAN1, RDX, REEP1, RHOJ, RHOT1, RHOU, RIMKLB, RIMS2, RMI2, RNASE4, RNF11, RNF114, RNF44, RPE65, RPH3AL, RPUSD4, RRAS2, RSAD2, RTN3, RXRG, S100A4, SAP130, SC5D, SCAMP4, SCD5, SCN4B, SCO1, SDHC, SEC13, SELENOT, SEMA6A, SENP5, SERAC1, SERBP1, SETMAR, SF3A1, SF3B3, SGK2, SGSH, SHC3, SHMT2, SIK2, SIN3B, SINHCAF, SIRT1, SLBP, SLC11A1, SLC20A1, SLC25A24, SLC25A51, SLC2A3, SLC2A8, SLC34A1, SLC35C1, SLC37A3, SLC38A3, SLC39A14, SLC46A1, SLC46A2, SLC48A1, SLC6A1, SLC6A12, SLC6A7, SLC7A6, SLC8B1, SLMAP, SMG8, SMS, SNAP23, SNRNP40, SNRPF, SNW1, SNX18, SOX10, SPAG11B, SPARC, SPATA6L, SPECC1L, SPOCK2, SPRY1, SPSB4, SPTLC2, SSBP2, ST3GAL6, STAC, STAC3, STAG2, STX16, STX18, STX6, STXBP1, SUB1, SUV39H1, SV2B, SWT1, SYNE1, SYT11, TANK, TBC1D14, TBC1D4, TCAP, TCFL5, TCHHL1, TCN2, TDP1, TECTB, TENT4A, TGFB1I1, TGFB3, TGM5, THEM6, TIMD4, TIPE1, TMCC3, TMEM106A, TMEM140, TMEM176A, TMEM215, TMEM41A, TMEM41B, TMEM50A, TMEM70, TMLHE, TMPRSS15, TNFSF12, TNS3, TOLLIP, TOM1, TOMM34, TPK1, TPRG1L, TRAF7, TRAIP, TRAPPC11, TRIB1, TRIM31, TRIM44, TRMT10A, TRUB2, TSC22D1, TSKU, TSPEAR, TSPYL1, TSR1, TTC14, TTC7B, TTLL11, TTPAL, TTYH2, UBE2J2, UBE2L3, UBE2Q1, UBE4B, UBL3, UBL4B, UBTD1, UCN, ULK3, UNC5B, UPK1B, UQCC2, URM1, USP12, USP40, UTP25, UTP6, VAMP1, VAMP3, VAT1, VCPKMT, VIPAS39, VOPP1, VPS36, VPS4B, VSX1, WDFY1, WDR45B, WDR77, WRNIP1, WWP1, XYLB, YPEL1, YPEL2, YWHAE, ZFAND3, ZFAND4, ZFX, ZMYND8, ZNF19, ZNF236, ZNF292, ZNF304, ZNF34, ZNF521, ZNF541, ZNF706, ZNF740, ZSCAN21, ZZEF1
